Paper: PMC10127409
Source: Rummagene, which extracts columns of genes from supplementary tables. Genes are given as human symbols even where the study used another organism, and not in the table's order.

Column: 40850_2022_155_MOESM2_ESM.xlsx-Table_S13-Table_S13_The_expression_of_up-regulated_for_DEGs_for_EI_vs_F_during_sex_change
Caption: cDNA libraries were sequenced on an Illumina Hiseq platform and generated a total of 54**1**  Additional file 2: Table S1. Quality control parameters of the sequencing data. TableS2. Summary of high-quality reads mapped to the ribosome database. Table S3. Overview of mapping status for gonadal transcriptomes during sexual change of ricefield eel. Table S4. Number of reference genes and new genes in sequencing data. Table S5. Annotation of novel genes.Table S6. GO Enrichment Analysis of DEGs between EI vs F. Table S7. GO Enrichment Analysis of DEGs between MI vs EI. Table S8. GO Enrichment Analysis of DEGs between LI vs MI. Table S9. KEGG enrichment analysis of DEGs between EI vs F. Table S10. KEGG enrichment analysis of DEGs between MI vs EI. Table S11. KEGG enrichment analysis of DEGs between LI vs MI. Table S12. The expression of down-regulated DEGs for EI vs F during sex change. Table S13. The expression of up-regulated for DEGs for EI vs F during sex change
Genes (281): MDGA1, DRP2, HTR1B, ENPP2, LDLR, SUMO3, C1QA, PLCZ1, MERTK, NAAA, MMP25, ADAM8, FKBP5, MMP9, FOXO3, SGK1, GRIK5, DNHD1, KCNIP3, C1S, CAVIN2, TCFL5, TGM2, TBPL2, PADI2, APOA1, PTAFR, DNAI4, DNAAF2, DOCK2, CRHBP, KCNJ2, SALL3, NUPR1, GJB1, LRFN2, OPRM1, CFAP251, GSKIP, CELF3, CLSTN3, ITPKB, CSPP1, SOX9, SMOC1, CMC1, RHOG, KIF5C, MORN4, ACE, MPRIP, ACKR4, HDAC7, RGCC, ZBBX, KCNA1, EEF1A1, NPHS1, FABP7, SGCZ, G6PD, CPXM1, CXCL12, HSF5, FYB1, GRIA3, KIF17, SYT12, SLC43A2, GPA33, PRR33, IGFBP5, CCL19, OGFR, BCL3, REC8, HSPA9, GAB3, RYK, MSH2, GRID2, UCP2, CEP55, SPAG6, LMO3, PAQR4, NSUN5, ID4, STX19, STMN1, FOXL2, FIBIN, POSTN, PKDCC, TNNT2, ERBB3, NRP2, GRAP, PLEK2, STOM, EMB, OVCH2, EDN3, IL1R1, ZBED4, KLF3, ELN, CCND2, ARSD, MMP14, KCNN2, MEIOB, SOCS3, SPAG1, STC2, NLRC3, CHPF2, EFHC2, INHA, KIF1A, DRC1, TULP3, TTLL6, PCDH7, CD300LB, CCN2, BACH1, NACA, SH2B2, DIP2C, SNED1, ABCG8, MAP3K20, CPAP, CERKL, HYDIN, AGTR1, VASN, PCBP4, WASF3, DTD2, BMPER, LTBP3, LRP1B, TFEC, CROCC, CILK1, DNAI3, FOLH1, BAG2, VWA7, ABCC4, CGNL1, RUNX3, FGL1, PLD3, IGF2, CD22, EVA1A, NTF4, CFTR, NSMF, TOX2, ZEB2, SYCE1, SYT7, DZIP1, KIF1B, P2RY8, RSPH1, GGH, KCNS1, FOXN3, AGTR2, ARMC3, EFHC1, CD226, ARMC2, ARF3, LAT2, G6PC1, LIFR, ENO4, EDN2, IRS2, VWA1, LGMN, VGLL4, RDH12, CRYL1, HEG1, BRSK2, HCN4, GRIA1, SYCP3, FGFR3, RAP1B, ZFP2, WHRN, CXCR4, MALT1, TGFB3, DAW1, NMT1, CALD1, MXRA8, FN1, PIM1, MAFG, MYO1G, ABHD3, ANO5, NEK5, ERBB4, ESM1, MRC1, INHBB, FAT3, CASP2, BHMT, CPT1A, PTPRE, TRIO, SPEF2, MPND, HFM1, NPR2, NGB, DCLK3, TENM3, SOAT1, PLVAP, JAG1, NECTIN2, MRPL28, AMPD3, RHEB, CATIP, DRC5, MARCO, TUB, FLOT2, E2F7, SERPINF1, PDK2, PPP1CB, PLEC, SPMIP11, ABCC3, BTAF1, CXCL8, MAFB, ADGRL3, FAT2, MAGI3, TTLL7, PYGM, PARD3B, TEKT1, DNAAF4, AMH, OTOGL, ADM2, DLEC1, CMKLR2, NAT8, TBX1, KIF27, RHOU, F13A1, TF, LFNG, STPG1, C3orf80, RNF32, CD247, EYA2, CASD1, RUNX2, CFAP221, GAS2
